Paper: PMC12292610
Source: Rummagene, which extracts columns of genes from supplementary tables. Genes are given as human symbols even where the study used another organism, and not in the table's order.

Column: biomedicines-13-01623.nxml-Table_1-Primer_List
Genes (13): UCN3, NKX2-1, TP63, SCGB3A2, FOXJ1, POU5F1, PDPN, SOX2, MUC5AC, SOX17, KRT5, GAPDH, FOXA2
